Paper: PMC10985231
Source: Rummagene, which extracts columns of genes from supplementary tables. Genes are given as human symbols even where the study used another organism, and not in the table's order.

Column: mmc2.xlsx-gRNA_seq-Unnamed_2
Genes (14): IRAK1 TIRAP IKBKB TNFRSF1A TAB1 MYD88 TRADD TRAF6 CHUK IRAK4 PPP1R12C IKBKG BRD2 MAP3K7

Column: mmc3.xlsx-Sheet1-Gene
Genes (48): RPS6KC1 SLK CAMK2B POMK BRD2 PRKAR1A TAF1 PIK3CD ABL1 VRK3 MAPK12 MAP4K3 PRKCI ILK STK24 STRADA PIK3R4 THNSL1 CDK8 EEF2K MYLK2 LIMK1 LAMB1 ALPK3 TYRO3 YAP1 ERN1 MAPKAPK2 DLG2 IRAK3 PRKCD MATK TAOK2 RBKS TNK2 EPHA5 CDC7 STK16 DYRK2 TESK2 BLK PIK3CB MAP3K3 PPAN HIPK3 LRRK1 BMP2K PIM2

Column: mmc4.xlsx-N2-Gene
Genes (13): DBF4 IRAK4 SLK PRAG1 PIK3R4 PRKAB1 DLG2 AK7 EPHA5 FYN BRD2 PKN1 MAP4K2

Column: mmc4.xlsx-N3-Gene
Genes (18): BTK MAPK7 BRD2 STK40 TRIB1 ANKK1 PIK3R2 MARK2 MAP4K2 CDK10 MAPK11 PIP5K1A CDKN1A NEK11 IKBKB CDK7 PIK3R3 OXSR1

Column: mmc5.xlsx-Small_NFkB_N1-Target_gene; mmc5.xlsx-Small_NFkB_N2-Target_gene
Genes (13): TNFRSF1A IRAK1 MYD88 TAB1 PPP1R12C TRAF6 CHUK IKBKB TIRAP IKBKG MAP3K7 IRAK4 TRADD

Column: mmc5.xlsx-Large_NFkB_N1-Gene; mmc5.xlsx-Large_NFkB_N2-Gene; mmc5.xlsx-Macrophage_N1-Gene; mmc5.xlsx-Macrophage_N2-Gene
Genes (713): MAP4K2 MAST3 PIK3C2A PAK4 TNIK RIPK2 TAF1 PRKAB1 PANK2 TEC SBK1 NLK NUCKS1 AAK1 IGF2R AGK DYRK3 MST1R PASK ACVRL1 EPHB6 MAP3K3 CDC42BPA SHPK PDGFRB GSK3A N4BP2 DGUOK FLT1 PRPS1L1 PHKG1 BRD4 PIP5K1A LMTK2 CHEK2 EIF2S2 PDGFRL PCK2 CDKN2D BRD2 BRAF PAK5 STK11 TK2 DYRK1B STK35 MPP1 HK2 BRSK2 TSSK1B WNK1 PRKACG CDK7 PIK3CD TEX14 CIB2 CAMKK2 GALK1 PLK1 LMTK3 AMHR2 MELK ROR2 CALM3 STK16 MAST2 MAP3K11 CDC42BPG YES1 PRKAR1B CDC7 MAP2K4 CDK6 CSNK1E PFKFB4 MAP3K2 MAP2K3 CAMK1D PSMD6 HIPK2 CSNK1G1 GK2 MAPK6 MAP3K10 PRKCI EPHA8 TBK1 NME1 PIK3R2 PIK3CB CDKN1C TTBK2 NTRK1 SNRK IRAK1 MAGI2 MAP3K4 RBKS CSNK2A1 GRK6 SKAP1 DCLK1 BRDT SNRPF PIP5K1B TAOK3 EFNA4 STK10 HK1 EPHA7 CAMK2B ETNK1 DTX3 PHKG2 PRKG2 PINK1 MPP3 ARAF STK25 TLK2 MAPK1 ERN2 PIK3R1 PRKAG1 CDKL5 EPHB2 PIK3C2G AK1 PRKCD NTRK3 PSKH2 PACSIN1 PEAK1 DCLK3 EFNA5 BMPR1B FASTK PFKFB2 GUCY2D MAST1 PHKA2 HSPB8 CDK12 EPHA2 TSKS PRKAR2B PDK3 PRKCSH VRK1 RIOK3 KDR ACVR1C PKIB PRKAB2 RAF1 FGFR3 PLK2 CDK17 IPMK PRKD2 CAMK2D CDKN1B MAD2L1 RPS6KB2 EPHA6 CERT1 EEF2K PRKG1 CDK5 CLK2 DBF4 TRIO NUAK2 NEK1 NEK2 MAPK12 PFKP PSKH1 SPHK1 CHKB PDGFRA PIK3C2B PKM PAPSS1 ERN1 FN3K NRBP1 MAPK4 RPS6KA5 PIK3CA ABL1 DGKH ADCK2 GAPDH CDKL3 KCNH2 GRK5 DMPK MAP3K6 PRPS2 CKS1B MAP3K1 PI4K2B AURKC GRK7 NEK9 STK31 ULK3 MAPK11 PAK1 RPS6KA3 AK3 FLT4 RPS6KA2 DYNC1H1 CALM1 MERTK SGK2 FGFR2 PKIA MAP3K20 MAP2K7 OCM TWF2 PRKAA1 EIF2AK3 GTF2H1 PKN3 PRKCZ EPHB1 MAPK3 RNASEL MKNK1 PDK2 GUCY2C ITK DAPK1 TRIB3 POMK CSNK2A2 DGKB RYK BUB1B CDKN2C MAGI3 ANKK1 MAP3K19 PXK CDKL2 TPD52L3 TESK1 BMPR2 ACVR1B LIMK1 MATK GCK ERBB4 RELA EIF2AK2 RFK GRK1 EIF2AK4 ADPGK DLG3 TGFBR1 STKLD1 BMP2K PCK1 MAPKAPK5 CSNK2B NEK3 UBB HIPK1 TJP2 TYRO3 PANK1 PANK4 STK17A CLK3 MAP3K8 PHKA1 PTK2 INSR VRK2 CAMK2N1 RPS6KA1 DYRK4 MOS DLG2 AURKA ACTB INSRR MLKL KIT ERBB2 CAMK2G TRIM27 ROCK2 DGKG ALPK1 SRPK1 JAK1 SLK MAPK10 RPS6KB1 CKMT2 SRPK3 PRKCG CLK4 STK40 SRP72 DTYMK MKNK2 HIPK4 PRKAG3 AK2 MINK1 NME3 DGKD HUS1 PIP5K1C ROS1 FGFR1 MASTL POLR2B MAP2K2 RET CDK3 MAP4K1 CDKN2B GALK2 PKDCC LAMB1 DGKA CDK5R2 NPR2 RIOK2 MAP2K6 AKT3 HUNK CRKL PRKCE PRKAR1A ACVR2B NEK7 EPHA3 COASY TNK1 WHR1 NRBP2 SCYL1 TESK2 FN3KRP PIK3CG PFKFB1 PFKM NME6 MAPK9 MPP2 EGFR TRPM6 MARK3 FGFR4 PFKFB3 HASPIN SIK3 PIK3C3 PRKD3 IKBKB MYLK3 LTK LRRK2 CDK5R1 MUSK PIK3R3 CDK13 IPPK IGF1R NME7 TRIB2 JAK3 CDKL1 MYLK BLK KHK COPB2 CIT ELP1 MAP3K5 PKN1 IP6K2 TSSK3 IKBKG PAK6 KSR2 ACVR2A FES FGFRL1 CKB DAPK3 PLK3 FRK ROCK1 GRK3 TSSK2 BCKDK PIM1 PKMYT1 STK24 LIMK2 CENPE MAP4K3 CAMKK1 CDK4 CSNK1G3 NEK4 MAGI1 LMBR1 PNCK RPL6 UCK1 CKM AURKB ATP23 XYLB PRKX NEK6 PRAG1 ZAP70 ABL2 PLK4 H3-3B ALK GK PAK3 MVK MAP3K14 MAP3K9 URB1 KCNH8 DSTYK PIKFYVE PDK4 CASK MAP2K5 MAP3K13 PDXK TGFBR3 PRKAG2 STK32C PHKB AKT1 TYK2 PKLR CSNK1D TLK1 BCR GNE DLG1 STK38L IRAK4 SRPK2 TRIB1 TWF1 UCK2 EFNB3 AK5 PAPSS2 MAK PAK2 SRMS DAPK2 STK32A PIP4K2A VRK3 PIP5KL1 NEK10 ACVR1 JAK2 RIPK3 BRSK1 PTK7 CERK KSR1 MOK MAP3K12 GRK4 EPHB4 WNK4 PFKL MYO3A TTK FGR ULK1 NAGK EXOSC10 UCKL1 ROR1 CSK EPHA4 WNK2 BRD3 PIK3R5 ITPKB OXSR1 TAF1L ALPK2 SRC MAPKAPK3 RSKR PRKCB DDR1 CSNK1A1L ATM GOLGA5 PTK2B CHKA PRKD1 ETNK2 EIF2AK1 RPS6KL1 CILK1 RPS6KA4 GUK1 ERBB3 HK3 ITPKA YAP1 PPAN CHUK PRP4K DGKK LMTK1 CDADC1 MAP4K4 PDIK1L EPHA1 STK32B RIPK1 FER DCLK2 RAE1 SPHK2 ULK2 NEK5 PANK3 DLG4 EPHA5 FXN ITPKC MAP3K15 GAK PI4KB AXL MAPK14 PDPK1 LATS1 TEK CDKN1A MARK4 BMPR1A MET CDK8 NRK ATR STK39 BMX NME4 ITPK1 CSF1R NIP7 CRIM1 ALDH18A1 BUB1 CDK2 TNK2 NIM1K CAMK2A THNSL1 MAPKAPK2 CHEK1 ADCK1 MARK2 NAA30 SYK MYO3B MAP4K5 ADCK5 NUP62 KIF11 DUSP21 SGK3 TPK1 PMVK FCSK SIK2 TAOK1 ADK CPNE3 CMPK1 DCK RPS6KC1 PI4KA COQ8B NTRK2 STK4 PRKAA2 PFDN4 PIM2 CDK10 DYRK1A TTBK1 AKT2 RIOK1 AK7 TSSK4 TNNI3K WNK3 TSSK6 DGKI CSNK1A1 TAOK2 PPIB MYLK2 NUAK1 CDK9 CAMK1G POLR1A MAPK15 BTK PGK2 DYRK2 COMMD3 STK33 UHMK1 LRRK1 STRADA CDKL4 NEK11 STRADB HCK FLT3 FYN MAPK8 RIPK4 LYN TP53RK FAM185A STK36 PGK1 CALM2 PRKCH MARK1 PI4K2A NEK8 IRAK3 ILK ULK4 PPP2R1A TGFBR2 PTK6 HIPK3 TRPM7 STK17B CSNK1G2 CAMKV LCK ALPK3 GSK3B PKN2 SCYL3 PRPS1 PBK PRKCA GUCY2F PRKAR2A STYK1 EPHB3 PRKDC CDK1 NADK PRKACA RPS6KA6 PDK1 PRKACB PNKP NME5 PIK3R4 CDC42BPB PIM3 NME2 IRAK2 GRK2 MAPK7 MTOR DGKQ MAPK13 CAMK4 WEE1 CDK19 YEATS4 CLK1 DDR2 STK38 STK3 LATS2 CAMK1 CKS2 MAP2K1 MAP3K7 CDK11A PRKCQ IKBKE
